Paper: PMC9114372
Source: Rummagene, which extracts columns of genes from supplementary tables. Genes are given as human symbols even where the study used another organism, and not in the table's order.

Column: 41408_2022_Article_676.nxml--Nearby_gene; 41408_2022_676_MOESM1_ESM.docx-2-Nearby_gene
Caption: Logistic regression analyses confirmed the association of 2**1**  Validation of GWAS-identified variants for CLLOR (95% CI)AC107990.1||NFE2L3P1ACOXLASCL2||C11orf21BCL2C11orf21|TSPAN32CAMK2DCASP8CFLARCXXC1DMRTA1DTNBEOMES|LINC01980FAM126BFASGPR37GRAMD1BILRUNIRF4IRF8LEF1MDS2MYL12BP2||LINC02363MYNNNCK1OAS3ODF3BOPRM1||IPCEF1PCAT29|LOC107984788POT1POU5F1P2||ODF1PRKD2QPCT||RNU6-1116PRHOUSERPINB6TERCTERTTMPRSS5||DRD2TSBP1-AS1ZBTB7A|MAP2K2
Genes (25): PRKD2, IRF4, ILRUN, DMRTA1, CIMAP1B, BCL2, NCK1, CXXC1, HYCC2, CASP8, OAS3, CAMK2D, GPR37, CFLAR, SERPINB6, POT1, ACOXL, DTNB, FAS, GRAMD1B, LEF1, RHOU, IRF8, TERT, MYNN
